Paper: PMC9950534 (part 1 of 2)
Source: Rummagene, which extracts columns of genes from supplementary tables. Genes are given as human symbols even where the study used another organism, and not in the table's order.

Column: NIHMS1870503-supplement-2.xlsx-marker_for_selection-Marker_list_for_ILC_cNK_cell_trNK_cell_selection
Caption: known gene signatures of specific populations (Figures 1C, 1D, and S1F; cluster annotation in **Table S1**)
Genes (5): KLRD1, NKG7, EOMES, GNLY, KLRF1

Column: NIHMS1870503-supplement-2.xlsx-marker_for_selection-Unnamed_5
Caption: known gene signatures of specific populations (Figures 1C, 1D, and S1F; cluster annotation in **Table S1**)
Genes (5): IL33R, IL17RB, KLRG1, HPGDS, PTGDR2

Column: NIHMS1870503-supplement-2.xlsx-marker_for_selection-Unnamed_6
Caption: known gene signatures of specific populations (Figures 1C, 1D, and S1F; cluster annotation in **Table S1**)
Genes (5): IL1R1, IL23R, IL4I1, KIT, SVIL

Column: NIHMS1870503-supplement-2.xlsx-cluster_assignment_batch_1_only-assigned_subset; NIHMS1870503-supplement-2.xlsx-cluster_assignment_batch_1_only-assigned_subset_1
Caption: known gene signatures of specific populations (Figures 1C, 1D, and S1F; cluster annotation in **Table S1**)
Genes (26): HPGDS, EOMES, MTSS1, PTGDR2, KLRG1, KLRD1, KLRF1, NKG7, LAIR2, KIT, CMC1, FCGR3A, IL4I1, IL7R, SVIL, CD7, ITGAE, SELL, IL17RB, IL1R1, GZMK, NCAM1, IL33R, ITGA1, GNLY, CXCR6

Column: NIHMS1870503-supplement-2.xlsx-cluster_assignment_batch_2_only-assigned_subset; NIHMS1870503-supplement-2.xlsx-cluster_assignment_batch_2_only-assigned_subset_1; NIHMS1870503-supplement-2.xlsx-cluster_assignment_Heinrich_et-assigned_subset; NIHMS1870503-supplement-2.xlsx-cluster_assignment_Heinrich_et-assigned_subset_1; NIHMS1870503-supplement-2.xlsx-cluster_assignment_tis_batch1_2-assigned_subset; and 1 more
Caption: known gene signatures of specific populations (Figures 1C, 1D, and S1F; cluster annotation in **Table S1**)
Genes (25): SVIL, CMC1, IL7R, IL17RB, ITGAE, KLRG1, NKG7, FCGR3A, IL4I1, KLRF1, PTGDR2, MTSS1, NCAM1, KLRD1, IL33R, SELL, LAIR2, ITGA1, KIT, EOMES, GNLY, HPGDS, CXCR6, GZMK, IL1R1

Column: NIHMS1870503-supplement-2.xlsx-DEGs_cluster_batch_1-Unnamed_0
Caption: known gene signatures of specific populations (Figures 1C, 1D, and S1F; cluster annotation in **Table S1**)
Genes (1794): NR4A1, DNAJB6, DYNLL1, HSP90B1, LSP1, LRRFIP1, RPL12, ZFP36L2, NASP, RSRP1, GUK1, ACTR3, ZFY, BAZ1A, FKBP2, BCL9L, SAMSN1, TOB2, MGLL, NCAM1, FUS, ZBTB7A, ODF2L, FGFBP2, XPC, PDRG1, H1-10, TCF4, NDUFS5, TRAM1, ZNF600, IER5, RPL17, DENND5A, SKIL, TXN, IGFBP7, MCF2L2, SOD2, TMEM238, DNAJB9, TRABD, ITGB7, BLK, RAB27A, RALA, HNRNPC, LIMD2, IL4R, MAST4, PLAAT4, TIMP1, SFT2D2, CD247, ZNF296, EEF1A1, TUT7, ZNF611, LAPTM4B, CPD, FES, MYH9, SPRY2, GZMH, CHD2, PHACTR2, MTSS1, IFIT2, AHNAK, RTN3, UTY, GBP5, EIF4A1, ACAP1, APRT, RPL5, TXK, CCNG2, EIF4A3, ZFAND5, GZMK, OSBPL8, LFNG, CNOT2, CREBRF, RAB21, SMAD3, CHST12, APOL6, RNF139, HMGN2, LRRFIP2, CLIC1, EIF4EBP1, AKR1C3, SERTAD1, ELL2, MBNL1, FERMT2, RPL41, ZBTB16, GPR183, IGFBP4, CD40LG, ABHD5, UTRN, MYCBP2, HOPX, RAC2, KPNB1, GYG1, RPL10A, RNF113A, MT-CO2, SF3B5, SPAG11B, RPS3, RPL24, RPLP0, SYNE3, FCGR3A, MEX3C, RSRC2, IFITM2, PSTPIP1, NT5E, POM121, DRC9, STMN1, H2AC25, CBLB, PIK3R1, H3-3B, REEP3, SARAF, IL23R, RESF1, SKAP1, ABRACL, MID1IP1, JUN, SON, GRAMD1B, RARA, MAPK1, MMP9, WAC, JAK1, RPL29, MKNK2, PARP8, TMEM121, SERPINB1, MDM4, TRA2A, PGGHG, KRT81, RBMS1, HLA-DRB1, CCDC107, FOXO3, SH3KBP1, ATOX1, PRR13, IRS2, LDHA, KANSL2, PIM2, XCL1, ETV3, CASZ1, REPIN1, RPL4, CD3G, CMTM6, PLXDC1, PRF1, UBE2S, FOXK2, ARL6IP5, EIF1, DOCK11, SKAP2, TXLNG, GTPBP8, SDE2, ARL4C, SPN, PFDN5, XPO1, TMF1, SLBP, CD81, AFDN, DOCK5, TRA2B, RBM38, CCND3, VAMP2, ARL3, CD70, RALGDS, RRAD, ABHD17A, NDUFV2, HLA-C, SOCS3, TRAT1, RPS3A, DR1, S1PR1, PHTF2, INTS6, PIK3IP1, CD83, PTPN1, PARK7, CRY1, RGS10, XBP1, HIVEP1, COL27A1, HADHA, AHR, PRDM2, MPZL2, MT1X, CCR7, MYC, SRSF5, GIMAP7, RPS27A, CD109, NOP53, HELB, RPS25, MEF2D, ABL1, PAFAH1B1, DDX51, ARL2BP, RPS8, HNRNPDL, IL18R1, TBC1D2B, SNRPN, ITGAL, RPL22L1, NICOL1, ZBTB10, RANBP2, GPR18, NKG7, SLFN5, ZMIZ1, ZFAND2A, LAIR1, TUBB1, PNRC1, PIM1, KLRC1, CWC25, CLIC3, PNRC2, SPTBN1, PHLDA1, GRK2, YPEL2, GSAP, PRP4K, ZC3H8, H4C3, OST4, IL2RB, MIDN, STARD10, MREG, ERGIC1, NRARP, RPS15, DUSP6, CCL14, PRSS23, HCST, SLC6A20, HNRNPA1, KLF2, RTCB, NOP10, SNU13, TSPAN14, ZEB2, CCDC88C, PRMT2IP, TMEM71, PCDH9, TOP1, REX1BD, EZR, KIF5B, RPL23A, MARCKSL1, SCLT1, TAPBP, RBM8A, ZFC3H1, SMCHD1, RPSA, PIK3CG, ITK, HOMER1, RBPMS2, ASPH, SAT1, SMURF2, RFX2, ZCCHC2, ZNF331, TRMT10C, SRSF3, COX6C, NBPF14, ZBTB12, DUSP1, BZW1, PTP4A1, ITGB1, RPS28, RB1CC1, RASSF1, ARHGAP30, NCF1, EPB41L2, NFKBIB, MXD1, MCOLN2, DYNLT3, STAT3, GNG4, COL6A2, LAYN, CYB561, BPGM, RPL36A, TIMP2, HMGB1, IL10RA, NUP62, CHD4, EIF3J, BTG3, GTF3A, NOP58, RNF138, DOK2, ARPC5, ETV6, MGAT4A, DNAJC10, RAMP1, CD226, CCDC88A, LGALS8, GSPT1, SRGN, PAG1, RAB29, CD37, CD2, GNLY, GZMM, YBX3, ISG15, RIN3, BIRC2, ACTG1, DGKD, RIC8A, VDAC2, DPYSL2, ABLIM1, SVIL, ZNF267, GALNT2, TENT4B, ARL4D, NCOA7, MYADM, RPS18, USP53, BIN1, SOX4, CNBD2, BTG1, CXXC5, WDR45B, TMEM120A, WDR47, CCNL1, TNS3, FTH1, PHF1, SH2D2A, CMTM7, NEDD9, MT-ND6, ECE1, RPL39, NPTX2, CORO7, KMT2E, DBNL, ANTXR2, GFI1, MAFF, NOSIP, TAF7, RPL23, AGPAT5, RUNX3, FASLG, DEDD2, SPAG9, CTSH, NUDT4, COTL1, SH2D1B, LAPTM5, P2RX5, TPST2, NDUFB3, IL2RG, TNFSF10, PPP2R2A, SMIM19, CSRNP1, PLCB1, METTL15, CYBA, VSIR, CHMP6, JUNB, NAPA, ATP1B3, PTPN6, DYNLL2, HBP1, TSC22D3, SLC1A5, CHLSN, RRBP1, SELENOK, CNR2, ABHD2, HMGCS1, TNFRSF1B, NBPF19, MT-ND4L, TMEM123, IGF2R, RASGEF1B, CLEC2D, P4HB, ATP5MJ, LMNB1, UBB, OXNAD1, NUFIP2, KLF4, NFE2L3, CHPT1, CD300A, CCL3, MBNL2, DNAJB4, NUTF2, RORA, DUSP16, AGTRAP, TES, SYTL2, IKZF2, OGA, PRPF40A, TBL1XR1, ANXA1, HSP90AA1, CBX4, CHKA, RPL14, MYL12A, RAP2C, QKI, HMGA1, NFKBIE, RASGRP1, WDR74, NLRC3, ZFP36, PIM3, UQCR11, DDX3X, BHLHE40, AKAP13, ZPR1, CHMP4B, KRAS, RPS29, DDX5, CREM, MRPS6, NFKBIZ, PLEC, MAP2K1, PER2, HDLBP, SAFB2, RPS13, EGLN3, RPL11, HGSNAT, IVNS1ABP, PGK1, STK38, CLDND1, XCL2, C12orf57, EIF1AY, NR4A2, RNF125, PDIA3, NUFIP1, TENT5A, CD44, USP7, ZC3HAV1, HIC1, CLEC2B, TPT1, HNRNPM, SMARCA5, MEF2C, NMI, SSBP3, YAF2, SLC20A1, TRAF1, VCL, GLIPR2, EZH2, GOLGB1, UBALD2, BRI3, DENND4A, PDCD5, ATP2B4, RFX1, PTPN13, IQGAP1, PRPF38B, ARHGDIB, NDUFA12, NFATC1, RASD1, ISG20L2, SIRT1, STARD7, GLS2, RNF114, ALOX5AP, CST7, SPINT2, CCR6, B2M, CMTM8, STAT5A, IRAK3, CALM1, CCL4, NT5DC2, RCOR1, SNX20, MAP3K2, MAPKAPK2, IPO5, NT5C, PKIA, SLC7A5, B3GNT7, HIPK1, HSPA9, LAT2, RPS6KA5, FOS, PTBP3, HNRNPAB, SLA2, HDAC9, HNRNPL, EIF3G, CCDC93, ATF3, RPS7, NOP56, FAM222A, NXT1, ZC3H12D, SELPLG, ZNF830, MAP1LC3B, DTHD1, SPINK2, NRIP3, LST1, SLC5A3, RPS5, MGST3, CEBPB, SYNJ2, MYB, EMP1, SEC11C, PRXL2C, HINT1, SPSB1, CMC2, CHIC2, YWHAZ, GPAT3, ARL5B, HSPB1, REV3L, DDX3Y, KLRB1, PPP2CA, MBOAT2, TAP1, EEF1B2, ARHGAP9, RBBP8, SNRPA1, PSMD13, TPP1, RPS14, CD244, LY6E, TESC, RAB11FIP1, TFDP2, IRAG2, EPC1, GIMAP4, RPS24, PLK3, SDC4, CA2, RPS20, TMBIM1, ADGRE5, ELL, ID3, KLF10, CYFIP2, UBE2D1, H3-3A, WDR1, TRAF4, KDM6B, FAU, TM2D3, TNFRSF12A, EIF1AX, CASP8, KIT, MACF1, SH3BP5, HERPUD1, RIPK2, UBA52, TMBIM6, DUSP10, BRD2, ATP5MC2, ZBTB11, PIGX, PER1, TSTD1, LMO4, ITGB2, ODC1, RNF168, CENPF, CUL3, RASSF5, NACA, PURB, GCHFR, PFN1, WDFY2, SYAP1, CCSAP, FGFR1, KLHL15, SRRM1, CD99, CXCR3, CYCS, RPS26, CPNE7, LPXN, DNTTIP2, ACTN4, CKS2, DBF4, YPEL3, LAMP1, DNAJC2, ITGA11, NIBAN1, AGO3, BCL2L11, CD3D, FMNL1, NFE2L2, RGS9, SPATA13, FGFR1OP2, ITSN2, ITPRIP, EI24, SNX9, CD160, MORF4L2, RPL28, SPOCK2, CDC14A, PTGDS, HSPA1B, NAMPT, SLC39A10, IFRD1, GEM, DSTN, JARID2, DIPK2A, REL, HEXIM1, RPS9, RPL7A, HSP90AB1, CXCL8, HECA, RPS21, APBB1IP, GZF1, HIPK2, SMAD7, PTPRA, NCS1, CAMTA1, BORCS5, CKLF, RAPGEF1, C1orf21, PPP3CC, RPS4X, KIR2DL3, ANK3, PGRMC2, CD2AP, NFATC2, FOSB, HOXB2, H2AX, ENOSF1, AKIRIN1, FAM53B, FCRL3, HSPD1, RELT, IL1R1, IRF2BP2, INSIG1, IKZF3, RPL18, CSNK1G2, GDE1, PITHD1, PPIB, APMAP, EEIG1, ZFYVE9, FKBP11, CAMK4, TLE5, SELL, BCL2, IL2RA, INPP4B, ZRANB1, CD48, JMJD6, C12orf75, TIMM17A, IL17RB, SLC35E1, EPCAM, SPON2, TC2N, FXR1, AHNAK2, IKZF1, BIRC3, PTGER4, YTHDF3, TNFRSF25, ZHX2, CRIP2, AHI1, BMI1, JUND, TSC22D2, POLR2L, ARID4B, PRNP, RYBP, ITGAX, RCBTB2, CD38, CAPG, ADO, ARHGEF3, CRTAM, ZNF571, CCNH, TXNIP, PARP15, RGS16, RPL35A, ITGA1, COXFA4L3, HLA-DRA, DSE, GYPC, TMSB4X, BMP2, OPTN, TUBA1B, PDIA6, CSNK1D, PPP1R2, ITM2A, IQGAP2, KLHL24, MAT2A, RPS6, GPBP1, MCAM, SYNE2, GPSM3, INTS6L, GLRX, MAP2K7, RPS23, S100A4, TMEM43, CD52, UBE2E3, YME1L1, CD59, PLEKHA1, ITGA5, GGNBP2, ARHGAP25, PLAGL1, MLEC, ARHGAP5, ATXN7L3B, STAT5B, NAA15, RHOA, FAM241A, GTPBP1, GLUL, CHD9, CD9, MBP, GNAL, TMEM263, TUBA1C, PLEK, ERC2, TSPAN2, CMSS1, EREG, BUD31, ZFP36L1, LYAR, PBX4, RPS11, SLC25A6, EEF1D, MPZL3, GSTM3, RPL36AL, KLHL23, JMJD1C, WHRN, CYTIP, KRT86, RPS12, LMNA, RPA2, BACH2, OTULIN, IER2, POLB, H2AZ1, ELF1, FCER1G, CCNDBP1, SPTY2D1, LIMK1, KLF3, STX11, ZBTB1, CDKN1A, UAP1, LDHB, YBX1, LYST, RPL35, ARIH1, TUBA1A, HNRNPH1, ANKRD37, DKK3, SDCBP, OSTC, PMF1, SCX, FGR, BIN2, SYNE1, RNF19A, CDKN2AIP, CDC42, TMEM167A, ARRDC3, PLEK2, RPLP2, H2AC6, NUCB2, RILPL2, BRD9, DUSP5, RPL27, GAS7, SLC27A2, FYN, SORL1, SLFN13, MAP2K3, PABPC1, RALGAPA1, SCN1B, TARS1, GLS, RFTN1, ZBP1, BCL3, RPL34, ARL4A, INPP1, ZNF706, MYLIP, CAT, CMC1, HAPLN3, APOBEC3C, KLRC2, CYRIB, ZNF644, SNX10, RLF, VOPP1, FYB1, HSPE1, ID1, GCH1, SLC38A2, HSPA8, PRR5L, VAPA, TENT5C, IL6R, ATP5F1B, PSME4, BCLAF1, GPCPD1, SLAMF7, CCDC71L, PDE4A, LGALS3, SLFN12L, TSPAN3, MRPL14, SESN1, PRDM11, ENO1, RPL6, DOCK10, ISCU, COX6B1, NFKB1, NGDN, PLCG2, CUTA, USP15, ACSL3, NR1D2, RPS2, FAM53C, GZMB, NPEPPS, SLC25A33, YES1, CSF2, ATM, SAMHD1, FAM169A, IL27RA, ORAI2, ITM2C, CCL4L2, RPL18A, LCP2, MCL1, HLA-F, TTN, CCND2, SYT11, SEC11A, KDM5B, IDI1, HMGB2, LITAF, CXCR6, GZMA, PRDX1, CCPG1, OFD1, PRR7, RPL22, N4BP2L1, TIAM1, FAM107B, NFAT5, RNF213, TNFRSF14, TNFRSF18, CIRBP, SMAP1, EFHD2, TUBB, AFF1, MEF2A, SBDS, CHCHD2, RGCC, RBBP6, NFKBID, CD7, GMFG, STK10, POU2F2, MYO1F, ZNF165, HLA-E, S1PR4, MYL6, GNL3, SMG1, SYPL1, NFKB2, UGCG, WASHC3, CNIH1, MYOM2, PDE4B, RPL37, RASA2, RGPD2, ETF1, GCLM, EHD1, MANF, ATP1B1, OTUD4, NEU1, IL18RAP, HDDC2, CHCHD10, OGDH, DDX21, ELOVL5, POLR1F, PLP2, PTPN7, SYTL1, ADSS2, TNFRSF9, CCDC59, CAB39, RACK1, PRMT2, S100A13, BAIAP2, KLF13, TGFBR1, ZNF821, THAP2, TOMM7, CEMIP2, RSBN1, RPS4Y1, DNAJA1, LACC1, HLA-DPA1, F2R, PRDM8, RPL30, CSKMT, MYDGF, ARPC3, TBX21, PPP2R5C, USP12, IKBKB, ERO1A, PSMD12, HPGD, PPP1R10, RAB8B, NSMCE1, HIF1A, MLC1, CYLD, TBCC, RPS19, POLR2K, SPPL2A, NXF1, GNG2, TMCC3, RAB2A, KDELR2, SRSF2, FABP5, AKT3, CD74, ATP8B4, SAMD9, STAT1, SNAPC2, EOMES, ABHD17B, EIF4G3, ACSL1, TRIM22, MCUB, S100A11, ABCG1, CD96, MAP3K8, IL33R, SLAMF1, PLAU, ADNP2, YARS1, TTC38, RBMX, PHLDB2, PPP1R15B, FNDC3B, DHRS3, LPCAT1, HSH2D, GTF2B, MARCHF3, MFHAS1, GADD45A, HLA-B, S100A10, FEZ1, PDE7A, MACROH2A1, TAMALIN, MYBL1, BICDL1, HNRNPH3, DNAJB11, SLC16A10, FNTA, ATP1A1, TMEM273, GK5, CORO1A, WTAP, ADNP, ELF2, GAB1, PIK3CD, H2AJ, TXNRD1, C1orf52, PFKFB3, STING1, UBC, CRNKL1, CLK1, PRDX6, CD55, EML4, HLA-A, TSPYL2, PLEKHB2, TMSB10, MTRFR, CHCHD3, SELENOS, PTBP1, GPR65, IFI16, RSL24D1, SFT2D1, TNFSF13B, SGK1, ARRDC2, ESYT2, KDSR, NUP98, RPL19, PRDM1, HBB, PYHIN1, YWHAQ, NME1, GBP2, SCML1, PKM, CHST2, MACO1, RNF19B, CLEC12A, OSER1, EIF3E, RPS19BP1, NARF, PLK2, ARHGAP10, LYN, CR2, TPM4, SLC12A2, ATOSA, ANXA7, AKNA, SEC24A, CDC42SE1, CTSW, RALB, TBCD, KRT18, SQSTM1, ADRB2, USP9X, PAXX, CTDP1, DCTN6, SNAI1, CDK2AP2, TLE4, KPNA4, TMED8, CITED2, CD3E, FOXP1, STK17A, DDIT4, PXN, SMARCA2, RPL38, RASA3, GPX4, RNASET2, ANXA5, RTN4, IGF2BP2, EVI2B, APLP2, LSMEM1, DUSP2, JOSD1, LRRC8C, ITGA4, UBAP1, ETS1, FXYD5, LTB, ALAS1, LPAR6, CAPN2, RGS3, NFKBIA, GNA15, CARD19, COQ7, PLEKHO1, PPP4R3A, VIM, ATAD3B, TCP11, NEU4, SKI, HSPA2, IRF1, ATP2B1, HNRNPA2B1, FBXO33, KLRF1, PNPLA8, EPHB6, PLAC8, RPS15A, LZTFL1, CD8A, DDIT3, CNOT6L, SSR4, RRAS2, UPP1, TYROBP, SLC38A1, B4GALT1, JAZF1, VPS37B, GLO1, SUPV3L1, TLN1, C6orf62, ANKRD12, PMEPA1, DST, BTN3A2, TNF, MATK, FKBP5, CBX3, C1orf162, MAF1, RAB1A, DNAJB2, GNPTAB, TMEM107, USP36, IFT57, RHOH, KLRD1, HAPSTR1, MAZ, CYSLTR1, IFITM1, SASH3, TIPARP, HSPH1, PILRB, EIF5, RHOB, SLC45A4, MPG, IL4I1, PTPRC, LUC7L3, GRAMD2B, RPS27, MLLT6, H1-2, OASL, PLIN2, ZNRF1, COQ10B, SSBP2, NAF1, PUM1, TAF1D, IFT25, SERPINB9, PRKACB, RAB9A, ADGRG3, KPNA2, RCAN3, SMIM3, ELOC, SOS1, CBX6, GNG5, TMIGD2, PPTC7, UBE2F, RELB, IER3, PRMT9, TIGIT, SH2D1A, TUBA4A, BATF, HSPA6, SMAP2, PRDX5, S100A6, NAP1L1, ZAP70, ZNF184, MT-CO3, ATP5ME, STAT4, PRDX4, S1PR5, BST2, ATP13A3, STK24, SNX17, TNFAIP3, NCAPG2, TCF7, IRF7, ATF5, TGFB1, CALR, PCF11, SRSF1, ADAM10, DUSP21, TUBB4B, PBXIP1, IER5L, WHAMM, NABP1, NCR3, PCGF5, NBL1, DYNC1I2, BCO2, ARPC5L, IRF8, MAFG, LPIN1, ARID5B, FOSL2, GTF3C1, PDE3B, SLC25A36, ZNF92, CAST, SIPA1L1, SDF2L1, PPP1R15A, ZBTB38, PECAM1, EIF3B, RAN, GNA13, BRAF, GADD45G, IL16, VPS13C, AREG, YWHAE, IL12RB2, CDKN1B, SRSF10, POLR2A, MXRA7, DUSP4, RPL8, CKB, GIMAP6, GLRX2, RPS16, TGFBR3, PTGDR, ARF4, PNPLA2, UBE2D3, SAMD3, FXYD7, GBP4, PGAP1, FOXN3, IFNAR1, SUN1, SH3BGRL3, RPL21, RPL13, RPL26, FURIN, TOPORS, TAGAP, CCL3L1, CMIP, SMNDC1, SLC2A3, UBR5, ACP5, ZEB1, RUNX2, ENC1, TESPA1, CHD1, AQP3, ID2, SLC3A2, SOCS1, ANP32A, EIF5A, RPL37A, LAMTOR1, IFI44, TAGLN2, PSMB9, HPCAL1, CHURC1, ERBIN, CTSC, YWHAH, MED13, LDB2, TBC1D15, EPG5, TLE3, BCAS2, RBPJ, PACSIN1, APOBEC3G, C1QBP, VPS29, PNN, DNAJB1, YPEL5, DENND2D, SURF4, RPL3, RPL13A, ARPC1B, ISG20, YIPF4, DAD1, PPFIBP1, ERN1, FNBP1, SLC43A2, CD63, DGKZ, ATP5PF, BRD1, RASSF8, PTPN12, G3BP2, RPL36, GATA3, MDFIC, N4BP3, RGS1, USP1, RPL32, SRM, NPC1, CRIP1, SUN2, UCP2, EIF4G2, AFF4, UBE2Q2, KLF6, PABPC4, NOTCH2, SAP18, REEP5, PMAIP1, ANXA13, METRNL, ILF2, POLR2G, TAF13, ARAP2, CD69, HAVCR2, ITGAM, SERTAD2, PITPNC1, CEBPD, MAPRE2, TOB1, BTN3A1, LAIR2, MOB3A, CDK17, RPL31, ANXA2R, PPP1R14B, RPL27A, ACTB, ZSWIM6, WEE1, RPL15, RGS22, SPAG1, SLA, RIPOR2, ADGRG1, TAB2, GRAMD4, SYTL3, RAP1B, THUMPD1, VCPIP1, SPTAN1, NR4A3, IFNGR2, EMP3, ANKRD28, ARID5A, MT-ATP8, RGS2, VPS28, HSPA1A, SATB1, AOAH, ENTPD1, FLNA, TNFSF9, DIP2A, APP, IFNG, TNFAIP8, MOB4, PHYKPL, KIF5C, CEP78, CASP3, NUCLEOLIN, CA5B, CXCR4, EP300, GLCCI1, DPP4, SMAD2, AMD1, RBM39, SFPQ, RPL9, ITM2B, PRKRA, PGM2L1, PPP3CA, MED26, CCL5, TFRC, ZC3H12A, RAP2B, AFF3, BCL2A1, FAM177A1, CCDC69, ANXA2, ICAM1, CTNNB1, RPL7, PDE4D, KLRG1, RNMT, EVL, NRIP1, PARP4, TCP1, RPS6KA3, RHEB, GIPR, MAF, CDC42EP3, FHL1, TMEM179B, RBL2, PNP, RGS11, LGALS1, GADD45B, ABI2, AZIN1, DENND3, SRSF7, DYNLRB1, GTF3C4, ITGAE, PPA1, CHMP1B, ELK3, RBM25, LASP1, PERP, LACTB, RCSD1, SPRY1, TRIM39, UBE2K, PPP1R21, ETS2, BSG, RPL10, ADAR, MSL2, RGS21, EGR1, CD82, LUC7L, CFLAR, ANXA11, ADPGK, YTHDC1, LAPTM4A, CX3CR1, PPDPF, SRSF11, ZNF394, EIF4A2, ARHGEF2, ATF4, DUSP11, VEGFA, NSUN6, TRAF3IP3, ADAM8, CDKN1C, LGALS12, NCK1, RPS10, OSTF1, NFIL3, IL32, LBH, JMY, HLA-DPB1, ELAPOR1, ZNF622, IL7R, KIF13A, SMC4, BTG2, SIK3, PCSK7, SIK1, CYTH1, TNFSF11, TNFSF4, HSPA5, TRIM28, TRMO, NINJ1, HIVEP2, CHORDC1, GAPDH, CCNT1, RNF145, SRSF6, TSC22D1, LSR, PRKCB, LRATD2, ERO1B, TTC39C, STK17B, IFFO2, MT2A, CELF2, PARP14, EIF4H, NCOR2, MYO1G, CSGALNACT2, JAML, DDX24, SCAF11

Column: NIHMS1870503-supplement-2.xlsx-DEGs_cluster_batch_1-gene
Caption: known gene signatures of specific populations (Figures 1C, 1D, and S1F; cluster annotation in **Table S1**)
Genes (1762): SLC3A2, BTN3A2, RACK1, PLK3, MYCBP2, TSPAN14, SMAP1, GPSM3, IL33R, PTPN12, CD55, RPS2, B4GALT1, PLCB1, CD70, IRF1, EIF5, RPL37, FOS, IL4I1, UBC, IRF2BP2, DOCK11, UBAP1, PLEC, NFATC2, EEF1D, RSBN1, RNF114, IGF2BP2, RELB, HDLBP, ZFP36L2, SFT2D1, NFE2L2, CXCR6, ACAP1, TGFBR1, RPL27, SYNE3, SMCHD1, FYN, SRSF2, UBALD2, CCDC59, MAP3K2, DYNC1I2, SGK1, SRSF7, RPL7, SDE2, CCND2, EEIG1, MPZL3, ARL6IP5, LACC1, LBH, ARHGEF2, GNA15, FGR, FAM53C, NEU1, GDE1, RASD1, PTPN6, KLHL23, CTDP1, BTN3A1, VAPA, NUTF2, GFI1, SMC4, ATP5MJ, CLIC1, RPS14, TMBIM6, SLC16A10, ADGRG1, TIMP2, PABPC1, CD3D, LGALS8, RGPD2, CAMK4, RNF213, HSH2D, GEM, CHORDC1, ATP5PF, CLK1, LPXN, ARL4D, GPR183, RB1CC1, FOXP1, DR1, MYOM2, EI24, NBPF19, ISCU, ADGRE5, LAMTOR1, SNX9, NUP98, TUBB4B, SPAG1, LYST, YPEL5, REEP3, MACF1, HELB, NCAM1, HBB, SATB1, RPL36, CD40LG, ANKRD37, MT1X, SYNE2, PLAGL1, IER5, CHIC2, ABHD17A, CXCR4, PIGX, SUN2, TNFSF13B, SPPL2A, REPIN1, VCL, PRDX4, RPL3, SNAPC2, ERGIC1, SLC6A20, MYH9, TMSB4X, RPS16, NUCB2, PARP15, RPS11, SUPV3L1, CREBRF, NFKB2, CAPN2, NT5DC2, RPL39, USP53, RAB29, INPP1, GLIPR2, HBP1, KLRC1, DENND3, MFHAS1, RTCB, TCF7, CD2, RPS19, ATP2B4, PGRMC2, ANXA1, CD59, TIGIT, MAPKAPK2, UQCR11, MYC, WDR45B, CD37, SH2D1B, H4C3, SLC27A2, SASH3, PDCD5, LAT2, FASLG, RPL36A, LMNB1, CRIP1, PRSS23, SMURF2, CBX6, FBXO33, TMBIM1, NFKBIE, STAT5A, CCDC93, CCNL1, BRAF, GNG4, LMNA, MMP9, SERPINB9, ENTPD1, NFIL3, TMEM123, S100A6, JUN, KLRC2, TUBA1C, OTUD4, DIPK2A, KIR2DL3, PLAAT4, ITGAE, SLBP, SH3KBP1, DUSP6, LST1, NDUFS5, ZBTB16, HNRNPAB, GTF3C4, PDIA3, MACROH2A1, TUT7, HAPLN3, TESC, CEBPB, SKAP2, CCL3L1, GPX4, ENO1, FYB1, UBE2F, DUSP16, CAMTA1, IGF2R, TPM4, ARHGAP5, CDK2AP2, GPR18, RNMT, DNAJB6, EIF5A, RIC8A, TXK, SIK1, ITGB7, ELOVL5, PERP, CHST2, BRI3, IQGAP1, CTSH, MLLT6, SON, PHYKPL, SOCS3, RSRP1, OFD1, UCP2, CD160, TAB2, APOBEC3G, RIPOR2, RFX2, TSC22D3, IFFO2, NR4A1, LAIR1, PRMT9, HIC1, RRAS2, PGK1, RASA2, ZNF184, TMEM120A, TMEM238, SRRM1, EMP3, NFKB1, DSE, RPS27, ANXA2R, RAP2B, SLC35E1, CD226, RPS18, APBB1IP, BTG3, PARK7, SCN1B, ARHGAP9, CD83, PRDX6, SELENOK, BCL3, RAB1A, CAT, EHD1, ZSWIM6, APMAP, CAST, VSIR, CEP78, MBOAT2, GIMAP6, NR4A2, TAMALIN, GCLM, H2AX, SOCS1, GSAP, ID3, KDM6B, RPL13, GZMH, FGFR1, FGFR1OP2, DNAJB4, RBPMS2, RPL22L1, MARCHF3, PLXDC1, PAFAH1B1, MIDN, RYBP, PRKCB, MT-CO2, EML4, ETV6, NPEPPS, RNF125, UBE2D1, PPP2CA, NMI, RPS24, SKIL, LIMK1, KLF3, XCL2, RPS20, HSPA8, GLUL, AFF4, GRAMD4, RGS9, YBX3, TENT4B, RASGRP1, AHI1, EIF3J, HSPA9, FLNA, FOXK2, ARHGAP25, SOD2, IVNS1ABP, GNAL, RALGAPA1, PBXIP1, PFDN5, PPP1R14B, PNPLA2, TNFRSF18, LIMD2, SLFN12L, G3BP2, AFF1, TMEM43, PHACTR2, LPAR6, EFHD2, PRPF38B, USP15, SIPA1L1, UBE2E3, BTG1, TTN, CHD2, CD3E, CDC42SE1, KLHL24, F2R, FAM169A, ZC3H12A, ITGB1, PUM1, PTGDR, CCND3, CYBA, BRD9, YTHDC1, FXR1, SPAG9, RPS10, PRDX5, ECE1, ZFYVE9, GPCPD1, ITM2B, RPL9, NAF1, RBM25, STARD7, RPL4, ERO1A, CD8A, DTHD1, IRS2, RUNX2, ABLIM1, LAPTM5, SNX10, ARHGAP10, NBPF14, LAMP1, SLC25A36, GPAT3, SPATA13, ZC3H8, EIF4A3, CALR, LAPTM4A, CCNDBP1, STK17B, HSPD1, ZFAND2A, JUND, LGALS3, METTL15, RCOR1, ETS2, RPL41, CHLSN, HLA-C, SDCBP, NSMCE1, CMC2, NCOR2, CKS2, SPOCK2, NOP10, IER5L, PCGF5, NCS1, ADRB2, NR4A3, DNAJA1, ORAI2, ADNP2, PPIB, RAPGEF1, MKNK2, INTS6L, GTF3C1, CD99, RGS2, CDC42, KIF5C, SDC4, NCK1, MED13, LACTB, BIRC3, JARID2, HDDC2, CHMP6, RPL14, SYPL1, CHD4, EGLN3, MYL6, PRF1, TFRC, CUTA, RPL32, IQGAP2, CCNT1, CDKN1B, SLFN5, PER2, PRKACB, SNAI1, PRR7, ATOX1, NAMPT, ATF3, ADNP, PIM2, CCSAP, P4HB, TMEM121, DUSP4, EVI2B, ATP5MC2, BICDL1, IL18R1, VPS28, HCST, CD2AP, SFT2D2, DDX3X, PDE7A, RGS10, RPL21, IFRD1, RPS15A, JMY, CYTH1, INPP4B, CD38, ETS1, AFDN, RPL31, SLAMF1, HSP90AA1, NOP56, PGM2L1, EGR1, GZMK, DDX5, HPCAL1, GLO1, STX11, FCGR3A, CBX4, CD109, CXCR3, LGALS1, SPTAN1, TMEM107, RASSF1, TNFRSF12A, EPC1, ITGAM, CHCHD10, IGFBP4, HLA-DPB1, SORL1, TPP1, MID1IP1, MAP3K8, GADD45A, JUNB, IPO5, ANKRD12, PPP1R15B, RPL23, UTRN, BUD31, PRNP, REV3L, ARRDC3, NFKBID, AZIN1, MGAT4A, EP300, TNFSF10, PTPRC, ZPR1, ARL3, LDHB, MEF2A, PLCG2, DDX3Y, CHCHD2, LSR, RRBP1, COL6A2, EIF1AY, CDC14A, ITGA1, ABRACL, DPYSL2, RFX1, TRA2A, WHRN, KLF10, ANK3, LTB, PPP1R10, ESYT2, SLC20A1, POU2F2, MYO1F, PLEKHA1, PNPLA8, RNF19A, NOTCH2, FKBP5, UBE2Q2, KLF2, TXN, KLRD1, YIPF4, UPP1, MAPRE2, RHEB, ZNF622, ALAS1, OPTN, APP, SLFN13, TBCC, DHRS3, CSKMT, HNRNPC, CD74, DAD1, PABPC4, ABHD2, NOP53, SMAD3, CASP3, ARHGEF3, LMO4, ACSL3, TBL1XR1, KRT86, PKM, CUL3, KLRF1, PRDX1, TRAF4, REX1BD, DEDD2, TRA2B, RPL17, ZBTB10, DCTN6, ARPC1B, ELL, MT-ND6, RPL19, ZRANB1, SSBP3, ACSL1, EIF3G, CSNK1G2, CD44, QKI, BCAS2, OSTF1, NIBAN1, DKK3, RAB2A, DST, CXXC5, PDE4D, S1PR5, RPL11, MXD1, STK17A, NRARP, RPL35A, ARL4C, CCDC88C, PSME4, NABP1, STING1, XCL1, SCML1, COQ10B, ZBTB38, PNN, PBX4, HSPA2, SMARCA5, RBM38, NASP, SPINK2, POLR2A, SRSF10, SLC43A2, ACTR3, RPL22, GYPC, RAC2, EIF1AX, ZAP70, RPS13, MCOLN2, HMGA1, SAT1, STAT5B, C6orf62, IRAK3, MT-ND4L, WEE1, MYO1G, SRGN, HSPB1, ASPH, RPL26, TMEM263, POLR1F, YWHAE, NFATC1, HNRNPH1, SARAF, UGCG, RGCC, MXRA7, RPS6KA3, CD48, BIRC2, PURB, LSP1, GCHFR, ARID4B, ATM, HADHA, OSTC, PDE4A, MAP2K7, TENT5C, PPP1R15A, DUSP10, GATA3, RPLP2, PRP4K, SF3B5, BAZ1A, POLR2K, CRNKL1, REEP5, HMGN2, SKAP1, PPTC7, HOXB2, PMF1, PPP2R2A, RTN4, HSPA6, MAFG, SIK3, USP36, IKZF3, EPB41L2, S100A4, CASP8, CCDC71L, SVIL, YPEL3, ABHD5, BMI1, VCPIP1, B3GNT7, COX6C, SLA, TRIM22, LPIN1, MYDGF, ATAD3B, CD247, HECA, CBX3, RASSF8, FXYD7, AGTRAP, LRRFIP2, CHMP4B, TRIM28, NRIP3, ARID5A, HSPA1A, PSTPIP1, SNX20, SERTAD1, PPP4R3A, CCL4, KLHL15, HEXIM1, MEF2C, SRSF3, CRIP2, PARP4, SLAMF7, RPS5, CSRNP1, EIF3E, HSPA1B, ARHGAP30, UBB, NFKBIZ, RPL38, N4BP3, ZNF571, BLK, MRPS6, DUSP2, C1orf21, SYTL1, KMT2E, AHR, RBMX, TNFSF11, IL32, TOPORS, GTPBP1, CHKA, GBP4, SMARCA2, RPL12, PLIN2, CD7, PCSK7, HAVCR2, TMCC3, PTBP3, ARPC5L, DYNLRB1, CARD19, HIPK1, DIP2A, UBE2D3, ITSN2, PTGER4, TOP1, AFF3, SYTL2, SRSF6, GZMB, DENND5A, ZNF394, GBP2, RPS28, VAMP2, AGPAT5, POLR2G, CLIC3, ZNF830, RARA, RIN3, ITGAX, MTRFR, EZR, NME1, PER1, CHPT1, S100A10, TUBA1B, NAA15, PMAIP1, MCL1, PXN, NUDT4, SPINT2, TBC1D15, FNBP1, MTSS1, GZMM, ARHGDIB, RPL10, WDFY2, ANKRD28, IFNG, EIF3B, IL27RA, CMC1, GSTM3, ZHX2, FGFBP2, TPST2, COL27A1, RNF139, ABCG1, KDELR2, FOSB, PARP14, DNAJC10, TNFRSF14, MAST4, SAMD3, JAK1, RCSD1, HIVEP1, EREG, NEU4, NT5E, IL17RB, CSNK1D, YARS1, C1orf162, SQSTM1, PLEKHO1, NFKBIB, S100A13, PGGHG, RHOA, ANTXR2, RPS7, TAGLN2, STK10, AKT3, RNF168, RPL24, MSL2, C1QBP, CD96, PLAC8, CD81, FURIN, VDAC2, ARL4A, ATP1B1, KLF13, ANXA7, PPP1R2, ERN1, IGFBP7, EPCAM, AHNAK, TUBA4A, YBX1, RALGDS, ZCCHC2, TLN1, IRF7, WAC, ACTG1, LY6E, PRR13, TNS3, SH3BGRL3, WASHC3, PIK3R1, FXYD5, CTNNB1, TAF13, JMJD6, YME1L1, GNLY, NPTX2, ARPC5, TSC22D1, MCF2L2, PITHD1, DNAJB1, FTH1, PSMD13, POLR2L, ELK3, VEGFA, RPL27A, DBF4, SH2D2A, BMP2, SPTBN1, RPL6, DUSP1, TRAF1, H3-3A, CRY1, NFKBIA, IKBKB, GGNBP2, JOSD1, HSPH1, TMEM179B, CEMIP2, ITPRIP, ENOSF1, CMTM6, TAF7, CD300A, MDM4, CHD1, ALOX5AP, ATOSA, RPLP0, SNX17, PDIA6, SYAP1, LYN, H2AJ, CXCL8, PGAP1, RFTN1, RSRC2, HGSNAT, CSGALNACT2, ITM2C, TENT5A, SMAD7, MACO1, PNRC2, ZEB1, ACP5, RPL18, EIF4G3, THAP2, EIF4A2, RNF113A, SRSF11, RPS6KA5, GLS, RAP1B, SAMSN1, SSBP2, SMIM3, KRT18, TMF1, KANSL2, ZNF706, HERPUD1, HMGB1, PTPN1, TIMM17A, IL18RAP, NLRC3, GNL3, ARRDC2, FHL1, TYROBP, ZNF92, SDF2L1, MGLL, PRMT2, VPS13C, RPS19BP1, FAM177A1, GRK2, RAB21, KLRB1, MYB, ITM2A, C12orf57, NFE2L3, ZNF296, NOP58, ARPC3, BHLHE40, ATXN7L3B, ATF4, SH3BP5, ELF1, RAP2C, EMP1, TSPAN3, LDB2, TRAT1, UBA52, KPNA4, PIK3CG, IL2RB, GSPT1, MOB3A, RPS25, EIF4A1, ADAM10, TNFSF9, CCDC69, SESN1, BST2, SELENOS, NR1D2, FOSL2, PHLDB2, LFNG, ODF2L, DYNLT3, DOK2, DNAJB2, IL10RA, PRKRA, FKBP2, RGS1, RUNX3, TNFAIP8, AMD1, BIN2, LSMEM1, PRDM2, RPL13A, FERMT2, RPS3A, RCAN3, ZMIZ1, SFPQ, GK5, IFT57, RPL35, MOB4, ELAPOR1, LITAF, PIK3IP1, SLC39A10, JMJD1C, STAT4, TMEM273, PIM1, IRF8, IL7R, CNOT2, PKIA, NCOA7, PTGDS, ZFC3H1, RPL30, ATF5, MEF2D, SCLT1, SYNJ2, MAT2A, ARID5B, SPON2, PSMB9, H1-2, MCAM, CA2, GALNT2, FMNL1, USP1, SLA2, COTL1, GCH1, TBC1D2B, DDIT4, TCP1, KIF5B, SOS1, NINJ1, BRD1, HAPSTR1, SRM, RPL5, OGA, RASGEF1B, IFITM2, FABP5, OST4, TXNRD1, NGDN, SIRT1, BZW1, SCX, MGST3, CA5B, RPS9, SPSB1, PRDM1, JAZF1, RAB11FIP1, NCR3, BATF, CRTAM, ACTB, ZNF600, CNBD2, TAPBP, CYCS, CLEC2B, NFAT5, YWHAH, RPS21, IL6R, PRPF40A, EZH2, CENPF, NICOL1, DDIT3, SEC11A, ATP8B4, IL1R1, RPS15, MPG, SAP18, APOBEC3C, RBM39, MARCKSL1, RPL37A, CSF2, CCNG2, STMN1, RPS6, IER2, TMEM167A, IKZF2, RPL10A, TBCD, OXNAD1, MLC1, ETV3, SPRY1, HNRNPH3, EIF1, PIM3, RPL34, HNRNPDL, SYTL3, OASL, TLE3, DNTTIP2, NDUFA12, TUBA1A, TSTD1, ELOC, FAU, EPG5, SLC1A5, CPNE7, TRAF3IP3, STAT3, CITED2, PTBP1, BORCS5, GRAMD1B, CD9, NUCLEOLIN, UBR5, TOB2, SAFB2, BTG2, LUC7L3, N4BP2L1, GAS7, GNG5, VOPP1, LUC7L, RPL28, DENND2D, RNF145, SOX4, CYSLTR1, LAPTM4B, HDAC9, H2AC6, RRAD, MT-ATP8, OGDH, DUSP5, LYAR, GLCCI1, ITGA4, FAM107B, C1orf52, FCER1G, CLDND1, NCF1, CWC25, KIF13A, PARP8, CDKN2AIP, NARF, MAPK1, TTC38, TSPAN2, TMEM71, ITGB2, BCLAF1, TESPA1, H2AZ1, RIPK2, METRNL, BIN1, HSP90AB1, CELF2, TCF4, CCL3, DGKZ, HNRNPL, TMSB10, EIF4H, ACTN4, HSPA5, RALA, RPS29, CKLF, TNFSF4, SLC25A6, XPO1, RBL2, YWHAZ, AKNA, NEDD9, PPFIBP1, ATP13A3, GZF1, SH2D1A, SLC2A3, YPEL2, PTP4A1, RPSA, SELPLG, RESF1, PPDPF, KDSR, FOXN3, RPS4X, PLEKHB2, PRXL2C, PECAM1, BCL2L11, PPP3CC, CD52, XPC, FOXO3, TC2N, NKG7, CASZ1, TUBB, MED26, TNFRSF9, ADPGK, DSTN, CCNH, FCRL3, ANXA11, SMG1, HIVEP2, WDR74, HNRNPA1, GTF2B, CIRBP, KRT81, UAP1, RPL29, TBX21, DYNLL2, STARD10, TES, RAN, ILF2, ZBTB1, GUK1, CTSW, RANBP2, ATP1A1, GAPDH, CCDC107, TMED8, USP9X, PMEPA1, GPBP1, EVL, RBBP8, ATP1B3, NAPA, GTPBP8, CD244, SSR4, CNR2, SLC38A2, SPTY2D1, CYRIB, CST7, AKAP13, TPT1, SKI, STK38, ITK, NDUFV2, OSER1, SMAD2, PFN1, ARF4, YWHAQ, PLEK, HIPK2, SAMHD1, IFI44, USP7, HLA-DRB1, NT5C, IFNAR1, APLP2, IDI1, ARAP2, CCPG1, HMGB2, BACH2, KLRG1, MORF4L2, ENC1, ADAR, CDK17, MAP2K1, IER3, RGS3, ATP2B1, XBP1, WDR47, PCDH9, ADO, GOLGB1, TSC22D2, MBP, NBL1, CHMP1B, CCL5, PYHIN1, GADD45G, RILPL2, SERTAD2, CMSS1, GAB1, C12orf75, CORO7, AKR1C3, ANXA5, IL12RB2, HLA-DRA, LASP1, GYG1, ZNF611, GIMAP4, IFNGR2, KLF4, CREM, YTHDF3, DPP4, INTS6, GRAMD2B, PLK2, CYB561, ARL5B, IFIT2, WTAP, BCL2A1, ATP5F1B, IL16, CYTIP, IFITM1, TXLNG, CAPG, BCL9L, ICAM1, APOL6, RNF19B, TIMP1, REL, IRAG2, ADSS2, MEX3C, CMIP, PLAU, IFI16, EOMES, RELT, SEC24A, NUFIP1, SRSF5, ZFP36, POLB, ITGAL, KDM5B, SBDS, CCDC88A, KRAS, KPNB1, TSPYL2, CALM1, GIMAP7, RLF, NSUN6, FAM241A, RCBTB2, CFLAR, SLC12A2, HINT1, FNTA, SYNE1, SMAP2, CCR7, HNRNPM, TXNIP, PCF11, MYBL1, SMNDC1, PNRC1, HIF1A, SLC38A1, BSG, CHST12, WDR1, CYLD, FAM53B, EPHB6, BRD2, RPL15, NOSIP, TMIGD2, RAB8B, WHAMM, ZEB2, CPD, TOMM7, EEF1B2, CHD9, TGFB1, FUS, LRATD2, NUFIP2, RPL36AL, IL2RA, MAP2K3, IL2RG, SLC25A33, H3-3B, RPL23A, FNDC3B, PFKFB3, CBLB, SPN, ARIH1, PAXX, PLP2, INSIG1, TAGAP, DRC9, NXF1, ZNRF1, COQ7, TRAM1, MAFF, BPGM, HSP90B1, NPC1, FES, ERO1B, ZC3H12D, ABHD17B, GBP5, NRIP1, HLA-F, ZBP1, ZFAND5, LAIR2, ISG15, ZFY, GNPTAB, LPCAT1, RPS3, GNG2, TNFRSF25, GTF3A, MBNL2, NXT1, RPS4Y1, SMIM19, TLE5, ATP5ME, VIM, RAB9A, BCO2, LAYN, RAB27A, ERBIN, PHTF2, CNIH1, RALB, ZNF165, SCAF11, P2RX5, CLEC2D, SEC11C, CYFIP2, ELF2, PITPNC1, MT-CO3, BCL2, POM121, MCUB, HOPX, RSL24D1, PHF1, CDC42EP3, EEF1A1, JAML, HLA-E, COXFA4L3, S1PR4, GIPR, ZNF267, SRSF1, RBPJ, AQP3, TNFAIP3, CORO1A, SLC7A5, MLEC, RPS23, MAF, MREG, KPNA2, CNOT6L, LRRFIP1, HPGD, HLA-B, DDX21, GZMA, ZNF644, HNRNPA2B1, TIAM1, GADD45B, TRMO, UTY, RNASET2, PILRB, TIPARP, TTC39C, RTN3, CD69, HLA-A, SURF4, ABL1, DOCK5, MAZ, ZBTB7A, AOAH, PDE4B, H2AC25, PNP, MT2A, CDKN1C, DGKD, SNRPA1, GNA13, ABI2, PPA1, GPR65, UBE2S, GMFG, ETF1, RPS26, KIT, MBNL1, HLA-DPA1, MDFIC, ID1, RPL8, CMTM8, PHLDA1, SUN1, RASSF5, RORA, IL4R, CX3CR1, PPP3CA, EIF4EBP1, CDKN1A, SYT11, DNAJB9, TRABD, MAP1LC3B, PRDM8, CAB39, STK24, SELL, RBBP6, OSBPL8, RHOH, ZC3HAV1, LDHA, PSMD12, EIF4G2, MYADM, RPL7A, ADAM8, LZTFL1, USP12, SPRY2, SAMD9, HSPE1, HMGCS1, PPP2R5C, MANF, ODC1, RBM8A, RPL18A, DDX24, TARS1, LCP2, NAP1L1, KLF6, COX6B1, MYLIP, TRIM39, GLRX, DYNLL1, RNF138, TRMT10C, BAIAP2, PTPN7, ELL2, DOCK10, PDE3B, TFDP2, ZFP36L1, TNFRSF1B, FEZ1, DENND4A, AREG, YES1, PIK3CD, MPZL2, SERPINB1, ARL2BP, MRPL14, IKZF1, ID2, RPS12, VPS37B, TM2D3, APRT, RPS27A, PACSIN1, IL23R, CD82, SLC5A3, PRMT2IP, S1PR1, NUP62, TAF1D, DNAJC2, PTPRA, TNF, THUMPD1, RAMP1, CCL4L2, S100A11, CKB, OTULIN, RHOB, CTSC, RBMS1, AKIRIN1, LRRC8C, CCR6, CD3G, NACA, H1-10, FKBP11, RGS16, STAT1, RPS8, ITGA5, CMTM7, FAM222A, SLC45A4, RASA3, SNRPN, RPA2, PAG1, TAP1, YAF2, TOB1, B2M, ANXA2, PRR5L, ZNF821, HOMER1, MYL12A, ANP32A, TLE4, MATK, CHURC1, DBNL, CD63, PDRG1, AGO3, TGFBR3, NDUFB3, ZNF331, ISG20, ISG20L2, VPS29, ADGRG3, CEBPD
